Paper: PMC11655694
Source: Rummagene, which extracts columns of genes from supplementary tables. Genes are given as human symbols even where the study used another organism, and not in the table's order.

Column: main.nxml-Table_2-Primer_Name
Genes (6): ATG5, IL18, IL6, MAP1LC3A, MMP13, ULK1
